Paper: PMC1805756
Gene lists read by software from the paper's tables and supplementary files (Rummagene). Names were converted to human gene symbols, whatever the organism studied; row order is not kept.

Column: 1471-2164-8-53.nxml--Gene_symbol
Caption: CGHs was validated by FISH. Based on the gained, amplified or lost regions of **5**  Aberrations determined by FISH analysis at chromosomes 5, 8 and 20SKP2TRIOhTERTGDNFANKHTUSC3ZNF-217CYP24A1MYBL2AIB1
Genes (14): TRIP13 RAD1 DROSHA TARS1 OSMR PDCD6 TENT4A ARSB SDHA SKP2 NDUFS6 RPL37 SUB1 TRIO

Column: 1471-2164-8-53.nxml--Gene
Genes (8): MYBL2 TRIO TUSC3 CYP24A1 SKP2 NCOA3 GDNF ANKH
